Gene lists read by software from the paper's tables and supplementary files (Rummagene). Names were converted to human gene symbols, whatever the organism studied; row order is not kept.

Genes (7): EXOSC1, EXOSC6, MRPL28, EXOSC8, EXOSC9, EXOSC10, EXOSC2
Column: 41598_2020_Article_70805.nxml--ID
Caption: We included a total of **1**  Clinical and epidemiological data for all patients included in the studyp1p2p3p4p5p6p7p8p9p10p11p12p13p14p15p16p17

Paper: PMC7445170
